Paper: PMC13576750
Gene lists read by software from the paper's tables and supplementary files (Rummagene). Names were converted to human gene symbols, whatever the organism studied; row order is not kept.

Column: BIT-123-2605-s001.docx-0-GENE
Genes (9): MGAT4B, ST3GAL4, MGAT4A, B3GNT2, ST3GAL3, MGAT5, SPPL3, FUT8, ST3GAL6
